Paper: PMC8639602
Source: Rummagene, which extracts columns of genes from supplementary tables. Genes are given as human symbols even where the study used another organism, and not in the table's order.

Column: fonc-11-766072.nxml--gene
Caption: ( Table 1 ) using Lasso regression analysis and multivariate Cox regression analysis ( **Table 2**)  The results of multivariate Cox regression analysisIL20RAGIPNR0B1RAET1EFGF9CHGAESRRGGNRH2
Genes (8): FGF9, IL20RA, GIP, NR0B1, GNRH2, ESRRG, RAET1E, CHGA
